Paper: PMC13779671
Source: Rummagene, which extracts columns of genes from supplementary tables. Genes are given as human symbols even where the study used another organism, and not in the table's order.

Column: v1.xml-Table_5-Gene
Genes (20): RPS3, SNCA, PPP2R2A, NUP62, RPS7, FDPS, SERPING1, SNCB, RANBP2, APP, NUP107, ITPKC, NUP205, CCM2, PSEN2, NUP93, AAGAB, RPL11, NUP88, PPP2R5E

Column: v1.xml-Table_6-Name; 12859_2026_6612_MOESM1_ESM.pdf-16-Gene
Genes (10): SNCA, RANBP2, SERPING1, NUP205, NUP107, AAGAB, NUP93, FDPS, SNCB, NUP88

Column: v1.xml-Table_6-Name_1; 12859_2026_6612_MOESM1_ESM.pdf-17-Unnamed_1
Genes (10): RPS3, PPP2R5E, ITPKC, PSEN2, RPL11, CCM2, NUP62, RPS7, PPP2R2A, APP

Column: v1.xml-Table_6-Name_2
Genes (10): RNF168, RPS14, RPS17, HRG, MAP3K6, TNF, RPS24, RPA1, CAVIN1, NUP155
